Gene lists read by software from the paper's tables and supplementary files (Rummagene). Names were converted to human gene symbols, whatever the organism studied; row order is not kept.

Genes (23): SPAG11B DEFB103A CFHR1 FAM90A23 ZBTB34 DEFB106B SIRPB1 DEFB104A CFHR3 DEFB107A DEFB103B PCDHA13 PPP1R12B FAM90A22 NUP210L DEFB105A FAM90A7 DEFB107B GSTT1 DEFB106A DEFB105B DUSP22 DEFB104B
Column: v1.xml-Table_2-Gene_name

Paper: PMC4108616
